Paper: PMC6507321
Source: Rummagene, which extracts columns of genes from supplementary tables. Genes are given as human symbols even where the study used another organism, and not in the table's order.

Column: ol-17-06-5425.nxml--APC
Caption: 16 patients. The cancerous germline mutations identified in the 15 patients are presented in **Table IV**  Germline mutations in cancer susceptibility genes in 15 patientsFANCD2SLX4POLETSC2FANCMPTCH1WRNEXT1ATMAXIN2FANCAFANCGPMS1MSH3CLCN7MLH3PTENSPTA1BLMSTK11APCPOLD1SLC2A2
Genes (22): BAP1 BRCA2 CDK4 CLCN7 EPCAM ERCC5 FANCB FANCF FANCM GLA MAPK1 MAX MPL MUTYH NF1 PALB2 PIK3CA PMS2 PRKAR1A PTEN RAD50 TSC1

Column: ol-17-06-5425.nxml--ATM
Genes (22): BLM BRIP1 CDKN1B CYLD ERCC2 EXT1 FANCC FANCG FH GPC3 MAPK3 MEN1 MSH2 NBN NOTCH1 PHOX2B PIK3CD POLD1 PRKCD PTPN11 RAD51C TSC2

Column: ol-17-06-5425.nxml--ATR
Genes (22): BMPR1A CDC73 CDKN2A DDB2 ERCC3 EXT2 FANCD2 FANCI FLCN HNF1A MET MLH1 MSH3 NF1 NRAS PIK3CA PIK3R1 POLE PTCH1 RAC1 RAD51D XRCC2

Column: ol-17-06-5425.nxml--AXIN2
Genes (21): BRCA1 CDH1 CHEK2 DICER1 ERCC4 FANCA FANCE FANCL GALNT12 MAD2L2 MLH3 MSH6 NF2 PDGFRA PMS1 PRF1 PTCH1 PTEN RAF1 RB1 SPOP

Column: ol-17-06-5425.nxml--RECQL4
Genes (22): ABL1 AR BRAF CDK4 CDKN2A CTNNB1 ERBB3 FANCB FANCD2 FANCM FGFR3 GNA11 IDH1 KRAS RET SBDS SDHC SLX4 SMARCE1 TERT TSC1 WRN

Column: ol-17-06-5425.nxml--RET
Genes (22): ABL2 ARAF BRCA1 CDK6 CHD4 DDR2 ERBB4 FANCE FANCI FBXW7 FGFR4 GNAQ IDH2 LYN ROS1 SDHA SDHD SMAD4 SPTA1 TGFBR2 TSC2 WT1

Column: ol-17-06-5425.nxml--RNF43
Genes (22): AKT1 ATM BRCA2 CHEK2 CRKL EGFR ESR1 FANCF FANCL FGFR1 FRK GRM3 KDR MAP2K1 SDHAF2 SETBP1 SMARCA4 SMO STK11 TP53 VHL XPA

Column: ol-17-06-5425.nxml--RUNX1
Genes (21): ALK ATR CDK12 CDKN1A CSF1R ERBB2 FANCA FANCC FANCG FGFR2 FYN HRAS KIT MAP2K2 SDHB SLC2A2 SMARCB1 SUFU TP63 WAS XPC

Column: ol-17-06-5425.nxml--Gene
Genes (23): APC ATM AXIN2 BLM CLCN7 EXT1 FANCA FANCD2 FANCG FANCM MLH3 MSH3 PMS1 POLD1 POLE PTCH1 PTEN SLC2A2 SLX4 SPTA1 STK11 TSC2 WRN
